Source: Rummagene, which extracts columns of genes from supplementary tables. Genes are given as human symbols even where the study used another organism, and not in the table's order.

Genes (8): ADA2, FERMT3, MMRN1, S100A8, S100A9, SERPING1, VCL, ZYX
Column: main.nxml-Table_4-Name

Genes (44): ACP5, AGT, APCS, ARPC3, B3GNT7, C1QTNF5, C5, C8G, CA1, CHI3L1, CPB2, CRP, FGG, FUCA2, GNG12, H6PD, HP, IFI6, IGFBP1, INHBC, KRT1, LBP, LCP1, LRG1, MAN1A1, MFAP5, MMP14, MMP8, MPO, PDCD6, PLA2G15, PRG4, QPCT, RETN, S100A8, S100A9, SBSN, SERPINA11, SERPINA3, SERPINA4, SERPING1, SYK, TAGLN, TFRC
Column: mmc1.docx-2-Gene_name

Genes (37): ARHGAP1, CALD1, CAP1, EHD3, EMD, FERMT3, FIS1, FLNA, GRN, GSTP1, ILK, MAPRE2, MGLL, MSN, MYH9, PDLIM1, PEF1, PLEK, PPP3CA, PRG2, RAB27B, RAP1B, RASGRP2, RPL30, SPRR1B, SRGN, TAGLN2, TLN1, TOR2A, TUBA4A, TUBB, UBE2D3, UBE2N, UFC1, VCL, YWHAZ, ZYX
Column: mmc1.docx-3-Gene_name

Genes (43): A4GALT, ANGPTL2, ARPC4, C3, C6, CD109, CTSC, DSC2, ECM1, EEF1D, EFEMP1, ELOB, FKBP3, FUCA1, FUOM, GDI2, GPX3, INHBE, ITIH1, KRT2, MAN2A1, MASP1, METRN, OVCH2, PAM, PDGFA, POSTN, PPP3R1, PSMA3, PSMB1, PSMB2, PSMB4, PSMB5, PSMB8, QSOX1, S100A1, SERPINA6, TCN2, TFF1, THBS4, THY1, TMSB4X, VMO1
Column: mmc1.docx-4-Gene_name

Genes (78): AMBP, ANGPTL3, APOF, APOH, C1QA, C1QTNF3, C1RL, C2, C4BPB, CAT, CDA, CDC42, CFD, CFL1, CFP, COL1A1, CTSB, CTSZ, CUTA, DDT, DMKN, DSC1, DSC3, ECI1, EFHD2, F11, FABP6, FAM180B, FCN3, FETUB, FGL1, FN1, G6PD, GANAB, GHRL, GKN1, GM2A, GNPDA2, GPX1, GSTM2, GUCA2B, HINT1, HYAL3, IGF1, IGFBP5, IGFBP6, ITIH4, LBP, LCN2, LGALS1, LOX, LPL, LSM4, LYNX1, MMP2, MMRN1, NAPA, NBL1, OIT3, PDLIM5, PEBP4, PGLYRP1, PKM, PLBD2, PRDX3, PRSS23, PYGM, SBSN, SERPINA5, SOD2, SPP2, TGFBR3, TIMP3, VWF, YWHAE, YWHAG, ZBTB48, ZBTB7A
Column: mmc1.docx-5-Gene_name

Genes (81): ACTB, ADIPOQ, ADPRH, AFM, ALB, AMH, APOA1, APOB, APOC1, APOM, ASAH1, ASPN, AZGP1, C1QB, C1R, C7, CCDC80, CD14, CFB, CFH, CFHR5, CFI, CLU, COL6A1, CPN1, CRISP3, CTBS, CTSA, CTSH, CTSS, DEFB1, DPEP2, ENPP2, F10, GCA, GPLD1, GSN, HGFAC, HTRA2, IGF2, IGFALS, IGFBP3, ITIH3, KLKB1, KNG1, KRT10, KRTDAP, LEP, LGALS3BP, LIPG, LPA, LTBP1, LY6D, MAP4, MASP2, MBL2, MFAP4, MSRA, PCSK9, PEPD, PGLYRP2, PLG, PRCP, PRL, PROC, PSMA2, PSME1, RAC2, RARRES2, REG1B, RP2, RPLP1, SAR1B, SDC1, SERPINC1, SFTPB, SHBG, TFPI, TIMP1, VAT1, XG
Column: mmc1.docx-6-Gene_name

Genes (55): ACTA1, ACTR3, ADAM15, ADAMTS2, AKR1A1, ARPC1B, ATOX1, BID, CALM2, CLIC1, COL1A2, COL6A3, CTSG, CTTN, DCXR, DYNLL1, EEF1A1, EEF1G, EIF5A2, ERH, FABP4, FBLN1, FBN1, FKBP1A, FLNC, GAPDH, GLRX, HBB, HEXA, HSP90AB1, IAH1, LPP, LTA4H, LYZ, MACF1, MAPRE1, MASP1, MIF, MINPP1, MTPN, MYL6, NQO2, NUTF2, PFN1, PGAM1, PYCARD, RHOG, RNASE6, S100A4, SERPINA1, SERPINB1, SNX12, SPINK7, TNXB, VASP
Column: mmc1.docx-7-Gene_name

Genes (44): ADAMTSL4, AGA, ARF1, C6, C8A, CA13, CCL19, CCN2, CCN5, CDH2, COTL1, CPN2, CRISP3, DPT, ENPEP, FAH, FAP, FCN1, FGL2, GGH, GNG2, GNPDA1, HAMP, HEXB, HPX, HSPA5, LTF, MAN2B2, MAPK14, MGP, MMP7, NCAM1, ORM1, PROZ, PSAP, RALB, RYR2, SERPINA1, SLPI, SPRR1B, TGFB1, TINAGL1, TREML1, TSKU
Column: mmc1.docx-8-Gene_name

Genes (107): A1BG, ABRACL, ADAM10, AHSG, ANG, ANPEP, APMAP, APOA1, APOA2, APOA4, APOB, APOC1, APOC2, APOC3, APOC4, APOD, APOE, APOM, APRT, B2M, B3GNT8, BCHE, BLMH, C1QC, C1S, C8B, C9, CAMP, CCL16, CD5L, CDH1, CFH, CFI, CHAD, CLEC3B, CORO1A, CP, CPN1, DBI, DDR2, ERVMER34-1, EXTL2, F12, F13B, F2, F5, F7, F9, FGB, FGG, GALNS, GC, GLIPR2, GOT1, GPX5, GSTM4, GSTM5, GSTO1, GSTT2, HABP2, HEPHL1, HRG, HSPB1, HYAL1, IGFBP2, IGFBP4, IGLL1, IGLL5, IHH, ITIH2, ITIH4, ITLN1, ITM2B, JCHAIN, KNG1, KRT16, KRT9, LCAT, LPA, LUM, MGAT2, MST1, PCYOX1, PLA2G7, PON1, PPBP, PPP1CA, PROS1, PRTFDC1, PXDN, RBP4, RHOC, RNASE4, SCGB3A1, SERPINA10, SERPINA7, SERPIND1, SERPINF1, SERPINF2, SOD3, SPARC, SPINK1, SRI, TTR, TXN, VTN, ZG16
Column: mmc1.docx-9-Gene_name

Genes (53): ACYP1, ANK1, APRT, BLVRB, BPGM, CA2, CARHSP1, CHGA, CHGB, CHIT1, CR2, CRIP1, CSF1, CST3, CST6, CSTB, CXCL12, DHH, FGA, GAA, GCG, GLO1, HBB, ITIH1, LGALS3, LGMN, MB, MDH1, MGAT1, MOGS, NPC2, NPY, PAPLN, PDGFD, PNP, PRDX1, PRDX2, PSAP, PSME2, RBP1, RPF1, SELENBP1, SH3BGRL3, SHBG, SOD1, SPARCL1, SPINK5, TFF2, TGFBI, THBS1, TNFRSF17, UBA52, ZC3HAV1
Column: mmc1.docx-10-Gene_name

Paper: PMC11773035
